Paper: PMC6559655
Gene lists read by software from the paper's tables and supplementary files (Rummagene). Names were converted to human gene symbols, whatever the organism studied; row order is not kept.

Column: pone.0217846.s004.xlsx-Sheet1-Genes
Caption: gene sets linked to genes, overlapped by rare IBD-associated CNVs is presented in the **S1 Table**  The list of gene sets (GO terms, KEGG and Reactome pathways) contain the genes, intersected by the rare IBD-associated CNVs.Of GO terms, only “GO biological process” and “GO molecular function” domains are provided. Each gene sets included in the group of functionally related gene sets.(XLSX)  Click here for additional data file
Genes (12): ACAP3, CRIP1, CRIP2, DUSP22, GTF2F1, IP6K3, MTA1, PLEC, PLXNA1, PSPN, RAC1, SLC25A10

Column: pone.0217846.s007.xlsx-Sheet1-Locus
Caption: phenotypes including CD and UC process location and CD behavior, and IBD psychiatric comorbidity (**S4 Table**)  The distribution of clinical features among samples with rare CNV regions overrepresented in IBD population.(XLSX)  Click here for additional data file
Genes (8): ACAP3, DUSP22, IP6K3, PLEC, PLXNA1, SAPCD2, SLC25A10, UBALD1
